Source: Rummagene, which extracts columns of genes from supplementary tables. Genes are given as human symbols even where the study used another organism, and not in the table's order.

Genes (308): PRPF38A HEXIM1 STAT5A LDHA YARS1 MEF2A DIAPH2 HMGB1 FGF2 TUBA1A CNKSR1 RECQL4 CREB1 TET2 KAT5 EIF5A RUNX1 NPM1 ALB ACADVL PAPOLA PARP1 DAZAP1 SMAD3 HMGN2 HMGA1 H2AZ1 TCF7L2 TERF2 SOX4 RICTOR GLUL TP53 DNMT1 GALNT2 SP7 SMAD2 HMOX1 SOD1 XPA SKP2 GAPDH MAPK14 KRAS NUDT21 TCF3 MAP2K6 PLAGL2 HNRNPM CASP8 SMC3 CDIN1 OTC EIF5A2 WRN H1-4 IFI16 KAT8 PRKDC RUNX3 GATA1 VCP MEF2C KLF6 PAX3 POU5F1 CALM3 MYLK NUPR1 HSPA1B NDUFA9 ATM TUBA3C H3-3A TADA3 NFE2L2 FKBP5 EP300 ANKLE2 TP63 H4C1 KAT2B EZH2 SREBF1 DDX21 SIK2 SNAI2 BACE1 NDC80 IKBKB IFNAR2 H2BC3 MAX ATF2 STAT3 ATRIP SCN5A STK4 GCM1 MTA1 PCDHB1 SRY EIF2S1 PGK1 ZBTB16 HNF4A NUDC FOXO4 GATA3 G6PD FOXL2 DDX17 MYOD1 FOXA2 H3C1 ARHGDIA NR5A1 RIPK1 PGR E2F3 NR0B2 DDX5 BIRC5 ERG GSK3B SRSF2 GFAP HINT1 TP73 CEBPE YWHAB GLI2 CRYAB ZBTB7B SP3 STAT5B NAT10 KRT8 NOTCH1 CGAS BAZ1B XRCC6 ATXN7 SP1 E2F2 MECOM TUBA1C DACH1 MAFG PSME3 HSPA5 UBE2I PDHA1 SATB1 HIF1A TRIM29 H2AX DDX3X HBP1 UTP14A TFEB MAP1LC3A POLR1E SNAI1 PLK4 PDP1 OGG1 USF1 ACLY LDHB CCNA2 HDAC1 MAML1 HTT APEX1 MAPRE1 SERPINA3 RANGAP1 RAD52 OPA1 TARDBP HADHA RTN1 BCL6 NFKB1 NEIL2 PTEN MDM2 HSP90AA1 BMAL1 HSF1 BUB1B AURKB MAP4 E2F1 CNOT7 GTF2E2 KRT18 GTF2B IRF2 MAP2K1 HOXA10 CTNNB1 CDK9 RAN KAT2A CDC6 LIFR KLF5 HIC1 HMGN1 NAA10 ME1 NR1I2 ALDOA CALR MAP2K2 PML RBBP8 RPS6KB1 HDAC2 KLF1 EGFR ATF5 MAPT HSPA8 IDH2 CTTN FOXP3 TUBB1 NUCLEOLIN FEN1 BECN1 FOXM1 SAFB2 NFAT5 NAA50 SRC HMGB2 JUN FLI1 H3C13 AR CCAR2 NR1H4 FOXO1 CEBPD CIITA HOXB9 MAT2A CREB3L3 TPT1 ESRRA GOT2 NBN SOD2 RELA GLS ABL1 CCNT1 EPAS1 ENO1 SDHA DNAJB8 CEBPB STAT1 ACSS1 NCOA3 NME1 CSRP3 SOX9 MYC MYB KLF13 CDKN1A KMT5A TRIM50 PPARGC1A STK11 NR3C1 CTBP2 ESR1 CEBPA CRYAA GPI RITA1 CDC25A MPHOSPH8 PCK1 USP22 PIK3C3 KLF8 RB1 CEP76 H2AC17 TDG PPIA ETV1 POLB UBTF PKM FOXA1 IRF7 CSNK2A1 KPNA2 CHUK YWHAZ FOXO3
Column: 41598_2022_5681_MOESM1_ESM.xlsx-acetylome-GENE
Caption: cutoff of − 1118, 93 (43%) underwent ubiquitination (data from PhosphoSitePlus57, see “Supplementary Data **S1**)  Supplementary Information 1

Genes (249): STAT3 HADHA MAT2A TRIM50 NDC80 ZBTB7B GATA3 GAPDH GALNT2 KLF13 PRPF38A NAA50 ETV1 KLF8 CNOT7 TPT1 IRF2 PDP1 FOXL2 TCF7L2 PIK3C3 NEIL2 HEXIM1 FOXO4 CCNT1 IKBKB FOXO1 H2BC21 YARS1 KLF6 HIC1 HSPA5 HSP90AA1 AURKB HMOX1 FGF2 HMGA1 SP1 CREB1 WRN DNAJB8 CEP76 ATRIP LIFR GTF2B HDAC2 OGG1 ATXN7 BUB1B CDIN1 OTC EIF2S1 UBTF SP3 MST1 CHUK IRF7 SKP2 HDAC1 MAX DACH1 NUDT21 NPM1 KAT8 MAFG HMGB2 MAP4 E2F3 SATB1 ATM BMAL1 RICTOR NUDC HINT1 CIITA CNKSR1 EIF5A2 NAA10 FEN1 PAX3 HSF1 PCDHB1 PPIA ALDOA KAT2A MYLK IDH2 NME1 H2AX NR1H4 MAML1 IFI16 STAT5B KLF1 HOXB9 CEBPA EPAS1 OPA1 CEBPD STK11 FLI1 KMT5A DAZAP1 USP22 FOXA1 KLF5 DDX21 KPNA2 KAT2B MECOM RANGAP1 TCF3 HMGB1 PARP1 RITA1 DDX3X CASP8 CEBPB GFAP RAN CDK9 TUBA1C ESRRA TARDBP RTN1 BACE1 MAP2K6 STAT5A HSPA1A MAP2K1 CREB3L3 XPA ENO1 CRYAB PML CCNA2 DNMT1 FOXM1 UBE2I KRT18 SERPINA3 APEX1 BAZ1B ERG GTF2E2 AR PLK4 FKBP5 H1-4 MEF2C SOD1 TFEB CDC6 SAFB2 TUBA3C SP7 RAD52 POLB SRY PSME3 PLAGL2 ME1 TDG ZBTB16 H3-3A RUNX1 H2AZ1 E2F1 USF1 MDM2 PGK1 G6PD PDHA1 SMC3 NR0B2 TUBB1 HBP1 MAP1LC3A ACLY E2F2 EP300 CDC25A GSK3B FOXP3 NCOA3 NR1I2 LDHB CEBPE SIK2 POLR1E CTBP2 EGFR NUPR1 CSNK2A1 UTP14A CRYAA PKM NUCLEOLIN GOT2 SMAD3 CCAR2 EZH2 CSRP3 ANKLE2 PTEN CTNNB1 MEF2A ARHGAP24 MTA1 SOX4 PCK1 TRIM29 ESR1 ACSS1 SMAD2 TADA3 SOD2 FOXO3 RUNX3 GCM1 GLUL RECQL4 HIF1A RIPK1 LDHA TET2 VCP HMGN1 MAP2K2 TUBA1A HSPA8 SCN5A DDX5 IFNAR2 GATA1 SRSF2 STAT1 ACADVL HOXA10 FOXA2 SDHA PRKDC ALB EIF5A SOX9 MPHOSPH8 PAPOLA HMGN2 GLI2
Column: 41598_2022_5681_MOESM1_ESM.xlsx-acetylome-PROTEIN
Caption: cutoff of − 1118, 93 (43%) underwent ubiquitination (data from PhosphoSitePlus57, see “Supplementary Data **S1**)  Supplementary Information 1

Paper: PMC8810773
